Paper: PMC11380308
Source: Rummagene, which extracts columns of genes from supplementary tables. Genes are given as human symbols even where the study used another organism, and not in the table's order.

Column: jad-100-jad240301-s001.pdf-0-Gene_symbol
Genes (5): MECOM NDUFA1 PINK1 RPL26 RPS27
